Source: Rummagene, which extracts columns of genes from supplementary tables. Genes are given as human symbols even where the study used another organism, and not in the table's order.

Genes (32): GSK3B PTGS2 MAOB CACNA1S CYP2D6 TNF CHRNA7 VLDLR HTR2A PLAU MAPT APOE CHAT ABCA1 MAPK1 ACHE CALM1 LRP8 LDLR CCR2 NOS2 SLC6A4 BCHE MAP2 MAPK3 CYCS HMOX1 DYRK1A NOS3 BDNF CASP3 DHCR24
Column: ndt-14-3037.nxml--Gene
Caption: and considered the key proteins that FQD can regulate in AD (Figure 2 and **Table 2**)  Shared genes of putative FQD targets and AD-related genes (DRTs)ABCA1ACHEAPOEBCHEBDNFCACNA1SCALM1CASP3CCR2CHATCHRNA7CYCSCYP2D6DHCR24DYRK1AGSK3BHMOX1HTR2ALDLRLRP8MAOBMAP2MAPK1MAPK3MAPTNOS2NOS3PLAUPTGS2SLC6A4TNFVLDLR

Paper: PMC6233692
